Paper: PMC4366058
Source: Rummagene, which extracts columns of genes from supplementary tables. Genes are given as human symbols even where the study used another organism, and not in the table's order.

Column: jcm-04-00204.nxml--Gene
Caption: implicated in HPV-related biology or disease highlighting the physiological significance of the siRNA screen (**Table 1**)  Summary of Mediators of Episome Stability and Previously Identified Roles in HPV BiologyMGMTTP73MLH3TYMSFAN1FANCCFANCFMTOR
Genes (8): FAN1, FANCC, FANCF, MGMT, MLH3, MTOR, TP73, TYMS
